Gene lists read by software from the paper's tables and supplementary files (Rummagene). Names were converted to human gene symbols, whatever the organism studied; row order is not kept.

Genes (5): IL13, IL17A, IL4, IL5, IL6
Column: molecules-25-02206.nxml--Gene
Caption: (DAIHAN, Daegu, Republic of Korea). The primer sequences used in RT-PCR are listed in **Table 1**  Primer sequences used in RT-PCRTNF-αIL-1βIL-6IL-8IL-17AIL-4IL-5IL-13

Paper: PMC7248972
